Source: Rummagene, which extracts columns of genes from supplementary tables. Genes are given as human symbols even where the study used another organism, and not in the table's order.

Genes (50): KMT2D, CTNNB1, CHEK2, RB1, ARID1A, ATR, RAD50, PALB2, PIK3CA, MRE11, KMT2C, MSH2, ERCC2, NTRK1, LRP1B, ATM, PMS2, TGFBR2, MED12, STK11, KIT, BRIP1, SMAD4, KDM6A, IDH1, APC, PDGFRA, ECT2L, ZMYM3, BRCA2, EP300, LMO1, IRF2, VHL, FGFR1, FBXW7, CTCF, ATRX, PTPRD, BMPR1A, FGFR2, PTEN, TP53, GNAS, BRAF, PMS1, MUC16, CDKN2A, SPEN, FANCA
Column: sj-docx-1-tam-10.1177_17588359251339939.docx-5-Genes

Paper: PMC12623649
